Paper: PMC11840915 (part 2 of 2)
Gene lists read by software from the paper's tables and supplementary files (Rummagene). Names were converted to human gene symbols, whatever the organism studied; row order is not kept.

Column: DataSheet1.xlsx-mRNA_WGCNA--Unnamed_8
Genes (830): ABCA1, ABCA7, ABCG1, ABI1, ABR, ACCS, ACE2, ACOT9, ACOX1, ACSL1, ACSL4, ACSL5, ADA2, ADAM19, ADAR, ADAT3, ADCY7, ADGRF1, ADGRG3, ADIPOR1, ADPGK, AFF1, AFTPH, AGFG1, AGO2, AGTPBP1, AGTRAP, AKAP13, AKIRIN2, AKT1, ALAS2, ALDH2, AMPD2, AMPD3, ANK1, ANKK1, ANKRD10, ANKRD44, ANKS1B, ANPEP, ANXA10, AP1S2, AP2M1, APMAP, APOBEC3B, APOC4, APOL3, ARAP1, ARAP3, AREL1, ARF3, ARHGAP25, ARHGAP27, ARHGAP30, ARHGAP45, ARHGEF18, ARHGEF19, ARHGEF2, ARID3A, ARL6IP5, ARL6IP6, ARR3, ARRB1, ARRDC3, ARSI, ASAH1, ASB8, ATAD3A, ATF6, ATG101, ATG16L2, ATOSB, ATP11A, ATP11B, ATP2A3, ATP2C2, ATP6AP2, ATP6V0D1, ATP6V1A, ATP6V1B2, ATP8B4, ATRX, ATXN1, AZGP1, BAG1, BAZ1A, BAZ2A, BAZ2B, BCAP31, BCKDK, BICRAL, BIN2, BIN3, BLVRB, BRI3, BST1, BTG1, BTN2A1, BTN3A1, C14orf93, C1QA, C1orf162, C3AR1, C4BPA, C6orf47, C6orf62, C9, CACUL1, CALHM2, CAMK2G, CAMKK2, CAP1, CAPZA2, CAPZB, CARD19, CARD9, CASP1, CASP5, CAT, CBL, CBX7, CCDC69, CCDC88B, CCM2, CCND2, CCND3, CD14, CD300A, CD36, CD37, CD4, CD48, CD79B, CD86, CDC42EP3, CDC42SE2, CDC50A, CEBPA, CEBPB, CEMIP2, CEP19, CEP63, CES1, CFAP251, CFLAR, CFP, CHMP1B, CHMP4B, CHST7, CISH, CLINT1, CLK1, CMTM7, CNN2, CNPY3, CNTNAP3, COL17A1, COP1, CORO1A, COTL1, COX19, CPEB2, CPEB4, CPQ, CREB1, CRK, CRLF3, CSAD, CSDE1, CST3, CTBP1, CTSH, CTSS, CWC25, CX3CR1, CXCL16, CYBB, CYBRD1, CYFIP2, CYP27A1, CYP46A1, CYRIB, CYSTM1, CYTH1, CYTIP, DAP, DAZAP2, DDX5, DDX60, DDX60L, DEF6, DENND5A, DFFA, DGKA, DGLUCY, DHRS12, DHRS7, DIP2B, DNAJB6, DNTTIP1, DOCK10, DOCK2, DRC10, DTX1, DTX3L, DUSP1, DUSP6, EDEM2, EGLN2, ELF1, ELMO2, ELMO3, ELOVL5, EMP3, EPS15, EPSTI1, ERAP2, ERBIN, ETS2, F13A1, F2RL1, FAAH, FAM107B, FAM120A, FAM209A, FAM53B, FAM53C, FAM89B, FANK1, FAR2, FBXO38, FBXO7, FCER1G, FCGR2B, FCGR2C, FCHSD2, FCN1, FERMT3, FES, FGR, FKBP15, FKBP8, FLII, FOS, FOXO3, FPR1, FPR2, FRAT1, FRAT2, FRY, FXYD5, FYB1, GAB3, GABARAP, GALNT7, GAPT, GBP1, GBP2, GBP5, GDI2, GGA3, GK, GLIPR1, GLT1D1, GLTP, GNAI2, GNAI3, GNB2, GNG10, GOLGA7, GPAT3, GPBP1L1, GPC5, GPR108, GPR85, GRB2, GRIPAP1, GSN, GSTM4, GUCY1B1, GZMB, H2AC16, H2AC6, H2AC7, H2BC21, H3-4, H3C1, H3C4, H4C6, HAUS4, HBB, HBG1, HCAR3, HCK, HDAC7, HERC5, HERPUD1, HERPUD2, HHEX, HK2, HK3, HLA-A, HLA-B, HLA-DMA, HLA-DQA1, HLA-DRB1, HLA-E, HMBOX1, HNRNPH2, HSD17B11, HSDL2, HSH2D, HSPA1B, HSPA6, HTATIP2, HYCC2, IFI16, IFI27, IFI30, IFI35, IFI44, IFI44L, IFI6, IFIH1, IFIT1, IFIT2, IFIT3, IFIT5, IFNGR1, IFNGR2, IGF2R, IKZF3, IL10RA, IL13RA1, IL16, IL1B, IL1RAP, IL2RG, IL4R, ILK, IMPA2, INPP5D, INSL3, IQGAP1, IQSEC1, IRF1, IRF7, IRF9, ISG15, ISG20, ISG20L2, ITGA5, ITGAL, ITK, ITM2B, ITPRID2, ITPRIP, JAK1, JAML, JAZF1, JPT1, KBTBD2, KBTBD7, KCNQ1, KCTD2, KDM6A, KDM7A, KIAA0040, KIAA0232, KIAA0513, KIF21B, KIF27, KIR2DS2, KLRG1, KLRK1, LAMP2, LAMTOR1, LAPTM5, LAT, LBH, LCOR, LILRA1, LIME1, LITAF, LMAN2, LMBRD1, LMF2, LMO2, LPAR2, LPAR5, LPCAT1, LPXN, LRP10, LRRC70, LRRFIP1, LRRK2, LRRTM3, LSP1, LTA4H, LY6D, LY6E, LYN, MACROH2A1, MAML1, MAN1A1, MAN2B1, MANSC1, MAP3K1, MAP3K3, MAP3K8, MAP4K4, MAPK1, MAPK3, MARCKS, MARK3, MAST3, MAT2B, MBP, MCL1, MCOLN1, MCTP2, ME2, MED13L, MED15, MED23, MFN2, MICAL1, MICAL2, MIER1, MIIP, MINDY1, MKNK2, MME, MMP9, MOB3A, MOB3C, MORC3, MORF4L1, MOSPD2, MPEG1, MPP1, MPPE1, MR1, MRPL44, MS4A7, MSL1, MSN, MSRB1, MTARC1, MTM1, MTMR3, MTX1, MVB12A, MVP, MX1, MX2, MYBPH, MYLIP, MYOM2, N4BP1, NAAA, NAB1, NADK, NAGA, NBN, NBPF14, NBR1, NCF1, NCF2, NCKAP1L, NCOA1, NCR3, NECAP2, NEDD9, NFKB1, NFYC, NINJ1, NIT1, NKG7, NLRP12, NOP53, NOTCH1, NPBWR1, NPL, NPLOC4, NPTN, NQO2, NR3C1, NRBF2, NRDC, NSFL1C, NUB1, NUMB, NUP50, NXF1, NXPE3, OAS1, OAS2, OAS3, OASL, OGFRL1, OR52N5, OSBPL2, OSBPL8, OSGIN2, OSTF1, OTUD1, OTUD6A, P2RY13, P2RY14, P2RY8, PAK1, PARP12, PARP14, PARP9, PCBP1, PCBP2, PCNX1, PCSK7, PDCD4, PDK3, PECAM1, PELI1, PGD, PIAS1, PICALM, PIK3CD, PIK3R5, PILRA, PIP4P2, PISD, PITPNC1, PLAUR, PLCG2, PLCL2, PLCXD2, PLEK, PLEKHM1, PLEKHO2, PLSCR1, PLXNC1, PNISR, PNRC1, PODN, POLB, PPM1B, PPM1M, PPP1CA, PPP1R11, PPP1R12A, PPP4C, PPP4R1, PPTC7, PRCP, PRF1, PRKAR1A, PRKAR2B, PRKCD, PRKD2, PRLHR, PRMT2, PRMT2IP, PSAP, PSMB10, PSMB8, PSMB9, PSME1, PTAFR, PTGER2, PTPN12, PTPN6, PTPRE, PUM2, PXN, PYGL, QPCT, R3HDM4, RAB10, RAB11FIP1, RAB24, RAB35, RAB37, RAB7A, RAC1, RAF1, RALB, RALBP1, RALY, RAP1B, RAP1GAP2, RBL2, RBM23, RBM3, RBM33, RBP5, RBPJ, RCBTB1, RCBTB2, RCSD1, REEP5, RELA, REPS2, RERE, RGL2, RGS14, RGS19, RHOA, RHOG, RIGI, RIPK3, RMC1, RMND5A, RNASET2, RNF10, RNF103, RNF130, RNF144B, RNF146, RNF149, RNF167, RNF19B, RNF213, RNF44, RPS6KA1, RPS6KA4, RSBN1, RSU1, RTN3, RTP4, RUFY4, RUNX1T1, RXRA, SAMD9L, SARAF, SARS2, SCARF1, SCPEP1, SCYL3, SDCBP, SDF4, SEC14L1, SELENOT, SEMA4A, SEMA4D, SERINC3, SERP1, SERPINA1, SERPINB9, SERPING1, SETX, SF3B2, SH2D3C, SH3BP5L, SHKBP1, SIRPA, SIRPD, SKAP1, SKAP2, SLC12A7, SLC12A9, SLC16A3, SLC25A20, SLC2A14, SLC35G5, SLC43A2, SLC45A4, SLC71A2, SLC7A7, SLC9C2, SMAP2, SMARCD3, SMCO4, SMNDC1, SNN, SNRK, SNX1, SNX20, SP140, SPACA3, SPG21, SPOP, SQSTM1, SRBD1, SRPK1, SRPK2, SRXN1, STAT1, STIM1, STIM2, STK10, STK38, STX10, STX3, STXBP3, SUSD1, SUSD6, SVIL, SYNGR2, SYS1, SYTL1, SYTL3, TACC1, TADA3, TAF7, TAGAP, TAGLN2, TALDO1, TANGO2, TANK, TAP1, TAPBP, TAPBPL, TBCB, TBCC, TBL1X, TCF7, TET2, THBD, THOC5, TINF2, TIPE2, TLE4, TLR8, TM6SF1, TM9SF2, TMBIM4, TMBIM6, TMCC1, TMEM127, TMEM175, TMEM176A, TMEM184B, TMEM50A, TMEM59, TMUB2, TMX4, TNFAIP2, TNFAIP8, TNFRSF1B, TNIP1, TNK2, TOR1AIP1, TPRG1L, TPST1, TRANK1, TRAPPC8, TREML2, TRIM22, TRIM6-TRIM34, TRIP12, TSC22D3, TSC22D4, TSPAN14, TSPO, TSR3, TUBA1B, TUBA1C, TUBA4A, TUT7, TWF2, TXNIP, UBA7, UBC, UBE2D1, UBE2D3, UBE2H, UBE2J1, UBE2L6, UBE2M, UBN1, UBR2, ULK1, UNC119, UPB1, UPF1, UPP1, USHBP1, USP10, USP38, VAMP2, VAMP3, VAPA, VAV1, VAX2, VMA22, VPS39, VPS8, VRK3, VSTM1, WASHC4, WDFY2, WIPF1, WLS, WWC3, XAF1, XKR8, XPO6, XRN2, YIPF3, YIPF4, YPEL3, YWHAB, YWHAZ, ZBTB16, ZBTB18, ZBTB44, ZCCHC2, ZDHHC18, ZDHHC19, ZDHHC7, ZEB2, ZFAND3, ZFAND6, ZFP3, ZFP36, ZFP36L2, ZNF200, ZNF217, ZNF324, ZNF441, ZNF467, ZNF552, ZNF586, ZNF592, ZNF658, ZNF746, ZNFX1, ZRANB1, ZSWIM8, ZYX

Column: DataSheet1.xlsx-mRNA_WGCNA--Unnamed_10
Genes (627): ABHD12B, ACSM2B, ADAM11, ADAMTS4, ADAMTSL3, ADGRD2, ADRB2, ADSS2, AKAP10, ALDH1L1, ANKLE2, AOC2, APCS, APOA5, AQP2, ARFGEF1, ARHGAP24, ARMH4, ASB11, ASB2, ASIC4, ATP6V1E1, BANK1, BICDL1, BIK, BPIFA2, BTLA, C11orf71, C1QL1, C1QTNF9, CABIN1, CACNA1E, CACNA2D3, CACNA2D4, CAPSL, CARD18, CASP4, CASP7, CBX5, CC2D1A, CCDC106, CCDC126, CCL3L1, CCL4, CCL5, CCNJL, CCR3, CCR5, CD2, CD274, CD38, CD52, CD96, CDC34, CDC42EP2, CDC42EP5, CDH3, CDK13, CDK5R2, CDKL2, CEACAM19, CEACAM4, CEBPE, CFAP46, CFAP70, CFD, CGB2, CHST14, CHST5, CIB4, CILP2, CIT, CLASRP, CLDN17, CLDN2, CLDN5, CLDN6, CLEC4F, CLTB, CLXN, CNOT6, COL20A1, COL27A1, COL8A2, CORO7, CPEB3, CRAMP1, CRIP1, CRMP1, CRNN, CRTAM, CRY2, CRYAA, CRYBA4, CRYBB3, CSF2RB, CSF3, CSNK1A1L, CSNK1G2, CSRNP1, CSRNP3, CTLA4, CTSD, CTSG, CXCL13, CXCR5, CXXC1, CYP4F22, CYP4F3, CYTH4, DACH1, DAPK1, DBN1, DCAF10, DCAF5, DCK, DCST1, DCTN1, DDX17, DECR1, DES, DEXI, DGAT2L6, DHRS7B, DIABLO, DIO1, DIS3, DLEC1, DMRTA2, DNAJB2, DSC3, DSPP, DUOX1, DUSP11, DUSP2, DUSP8, ECD, ECE1, EFNA2, EFNA4, EGFL6, EGR4, EIF1AY, EIF3K, EIF4G3, ELOA2, ENPP6, EOMES, EPB42, EPHX1, EPS15L1, ERCC2, ERVW-1, ESRRB, EVA1B, EXTL3, FADS6, FAM110A, FAM110B, FAM181A, FAM43A, FBF1, FCER1A, FCER2, FCGR2A, FCMR, FCRL3, FETUB, FGF17, FGFBP3, FHAD1, FMNL1, FOLR1, FOLR3, FOXC2, FOXH1, FRMD8, FSCN2, FUT4, FXYD4, FYN, G3BP2, GABARAPL2, GBP4, GDAP2, GDPD3, GFAP, GFRA3, GIPC2, GJE1, GLI3, GLIS2, GLYR1, GMPR, GNA12, GNAT2, GNAZ, GP9, GPBAR1, GPHA2, GPR146, GPR152, GPR155, GPR171, GPR27, GPR45, GPR52, GRIK3, GRIN1, GRM1, GRN, GRPR, GSTA3, GTF2IRD2B, GUCA2B, GUK1, GZMH, H2AC17, H2BC1, H2BC14, H2BC3, H3C6, HAGH, HAND1, HBG2, HCN4, HDAC5, HIVEP2, HOXB1, HOXB8, HOXD4, HPX, HSD17B3, HUS1B, IGFALS, IGK, IKBKG, IKZF1, IL1R1, IL23A, IL32, IL4, IL9, IL9R, INCENP, IQSEC2, IRF2, ISCA1, ISL1, ISLR, ITGA4, ITLN1, JADE2, JPH1, KANSL1, KCNAB2, KCNAB3, KCNC3, KCNH3, KCNJ15, KCNK7, KCNV2, KDM5D, KIAA0825, KIAA0930, KIF3C, KIFC2, KIR2DL2, KLC3, KLF16, KLHL34, KLHL9, KRT1, KRT18, KRT33A, KRTAP1-3, KRTAP23-1, KRTAP4-8, KRTAP8-1, LAIR2, LAMTOR3, LAT2, LCE5A, LETM2, LGALS2, LGALS7, LGALS9, LGR6, LHX1, LIF, LIPA, LMTK2, LMTK3, LRCH4, LRG1, LRRC25, LSR, LTB, LURAP1L, LY9, LYL1, LYPD2, MAML2, MAN1A2, MAP1LC3A, MAP3K7CL, MAPK13, MAPRE2, MARCHF3, MARCHF7, MASTL, MBNL3, MDM2, METTL25, METTL27, MFGE8, MGAT1, MGAT3, MICOS13, MIDN, MIXL1, MKRN1, MLH3, MMP2, MMP7, MNDA, MPO, MRAP, MS4A1, MT-ATP6, MTMR7, MUC13, MUC3B, MUC8, MUSK, MXI1, MYL9, MYO1G, MYO9B, MYOD1, N4BP2L2, NCBP3, NCR2, NDUFAF8, NDUFB9, NEK10, NEK7, NEK9, NFKBID, NGFR, NIBAN1, NKX2-4, NLGN2, NOCT, NOL3, NOP10, NPAS2, NPFFR1, NPFFR2, NRBP1, NRIP2, NSUN7, NTMT2, NTNG2, OAZ1, OLFM4, OLFML3, OMG, OPRL1, OR10S1, OR11H6, OR13H1, OR2L2, OR5AU1, OR6F1, OR7D2, ORAI2, OSGEPL1, OTOF, OXT, P2RX3, P2RY12, PAEP, PAK4, PCDHB1, PCDHGA3, PCDHGB6, PDE3B, PDE7A, PDK2, PDLIM7, PDZD8, PDZK1IP1, PER1, PHF2, PHOSPHO1, PI16, PI3, PIGL, PIGQ, PIK3CG, PITHD1, PIWIL4, PLAAT4, PLAC9, PLAT, PLD5, PLEKHF1, PLK3, PNLDC1, PODXL2, POFUT2, POLE, POU3F3, PPAN-P2RY11, PPDPFL, PPP3R2, PPP6R2, PRAM1, PRDM1, PRDM14, PRKCH, PRM3, PROK1, PROKR2, PRR14L, PRRG2, PRRG4, PRSS36, PRSS48, PSD4, PSKH2, PTGDS, PTGIR, PTK6, PTPRCAP, PVRIG, PYGO2, RAB27B, RAB39B, RAB3C, RAB3D, RAB5C, RADX, RAG1, RAG2, RANBP10, RAPGEF2, RAPGEF3, RAPGEFL1, RASA4, RASGRF1, RASGRP1, RASSF8, RAX, RBM38, RBM47, RFX3, RFX7, RGCC, RGS13, RICTOR, RILP, RIT2, RNASE6, RNASE8, RNASEK, RNF128, RNF145, RNF24, RNLS, ROPN1L, RORC, RP1, RPH3AL, RPL10L, RPS6KA6, RRH, RTN4RL2, RUBCNL, RYBP, S100A12, S100A8, S1PR5, SAMD4B, SAMD7, SCAF1, SELENBP1, SERINC2, SFMBT2, SH2B2, SH2D3A, SH3RF2, SHROOM4, SIGLEC1, SIGLEC12, SIGLEC7, SIRPG, SIRT7, SLA2, SLAMF6, SLC12A6, SLC16A6, SLC17A4, SLC1A3, SLC23A2, SLC25A12, SLC25A37, SLC30A4, SLC34A1, SLC35A4, SLC39A5, SLC46A2, SLC7A2, SLPI, SMARCB1, SNTA1, SNX27, SNX8, SOX21, SP3, SP8, SPAST, SPATA31H1, SPHK1, SPON2, SPTB, SRCIN1, SRD5A2, SSR2, SSX1, ST3GAL2, ST8SIA3, STAP1, STK25, STK31, STK40, STMN1, STRA8, SUN2, SUPT6H, SYT16, SYT3, SYT5, TAB3, TAF3, TAOK2, TBR1, TCEAL2, TCF7L1, TENT5C, TEX14, TEX55, TFEC, TGFB1I1, THAP9, TLR3, TMEM151B, TMEM260, TMEM41B, TMEM54, TMEM63B, TMEM63C, TMEM86B, TMIE, TNFRSF14, TNFSF12, TP53I13, TRERF1, TRIM32, TRIM49, TRIM72, TRPC4AP, TRPM3, TRPM6, TRPV4, TSGA10IP, TSPAN32, TSPYL1, TSSC4, TUBAL3, TUG1, TYW2, UBALD1, UBALD2, UBL4A, UBOX5, UBQLN2, UBXN6, UCK2, UGT2A3, UTY, VAMP1, VENTX, VGLL2, VPS72, VSIG4, VWA3B, WASF2, WDR13, WDR25, WDR38, WNT10A, WRAP73, XCL2, YBX3, ZBTB22, ZBTB33, ZC3H3, ZDHHC9, ZFHX2, ZKSCAN7, ZNF114, ZNF14, ZNF213, ZNF358, ZNF430, ZNF461, ZNF501, ZNF514, ZNF517, ZNF557, ZNF573, ZNF688, ZNF703, ZNF776, ZNF787

Column: DataSheet1.xlsx-top_10_mRNA-Unnamed_1
Genes (10): AKAP9, ARID1B, BRD9, DHFR, EZH2, GART, HDAC2, IPO5, RB1, RPL23

Column: DataSheet1.xlsx-miRNA_mRNA_detail-Table_7_Regulatory_networks_of_the_key_miRNAs_and_their_target_genes
Genes (43): ACADSB, ACTR3B, ANKRD17, ARHGAP10, ARL9, BRD9, CBX6, CDK6, CHMP7, CHRAC1, CLEC2D, CNOT1, CYBA, DEF8, DHFR, DIAPH1, EZH2, FGF5, HLA-DRB1, KLF9, KRT6C, MKRN2, MTRR, NCAPG2, NFIA, NUP155, POU2AF1, PRR11, RB1, RNF182, RPS6KA3, SCAMP1, SLC2A1, SLC39A11, THUMPD3, TNFRSF11A, TPPP, UCK2, VCAM1, WDR89, WSB2, XPNPEP3, ZNF3

Column: DataSheet1.xlsx-Antibody-Table_8_Antibodies_used_for_immunostaining
Genes (7): APP, CDK6, DHFR, EZH2, NEFL, SLC2A1, TJP1

Column: DataSheet1.xlsx-miRNA-mRNA_interactions-Unnamed_3
Genes (6): CDK6, DHFR, EZH2, NFIA, RB1, SLC2A1
